Gene lists read by software from the paper's tables and supplementary files (Rummagene). Names were converted to human gene symbols, whatever the organism studied; row order is not kept.

Genes (21): NOX4, FGG, NKX2-1, HSD17B14, PTPRC, ASGR1, FGA, DPYS, HPN, PEBP1, CYP2C18, H1-6, TSHR, POLR3A, CDH3, VCP, SLC23A2, TRPS1, DUOXA1, ZNF706, UXT
Column: 13040_2017_Article_134.nxml--Gene
Caption: times each feature appeared in the final classifier is reported in Tables 8, 9, **10**  Human cancer selected genesDVWADUOXA1TSHRSLC23A2VCPSFTA3NOX4NKX2-1HSD17B14HPNNKX2POLR3ADPYSTRPS1PTPRCFGACDH3HIST1H1TUXTNACAP1PEBP1ZNF706CYP2C18ASGR1FGG

Paper: PMC5404302
